Paper: PMC7453574
Gene lists read by software from the paper's tables and supplementary files (Rummagene). Names were converted to human gene symbols, whatever the organism studied; row order is not kept.

Column: 12915_2020_828_MOESM6_ESM.xlsx-Supp_Table_2_final-Unnamed_4
Caption: cytokine were observed when healthy weight and obese mice were compared directly (Supplemental Table **2**)  Additional file 6: Table S2. Comparison of cytokine levels between healthy weight and obese mice pre- and post-dengue virus infection
Genes (33): TNFSF13B, TNF, IL17A, CCL17, CCL19, IL5, IL27, CXCL10, EGF, CXCL2, IL13, IL2, CCL3, IL7, TIMP1, CCL11, IL1RN, CCL2, VEGFA, IL9, IFNG, CCL4, CXCL1, IL22, GDF15, IL6, IL31, CCL5, IL10, LIF, IL3, IL4, IL15
